Gene lists read by software from the paper's tables and supplementary files (Rummagene). Names were converted to human gene symbols, whatever the organism studied; row order is not kept.

Genes (362): OR4Q3 TBC1D13 AQP12B ZNF804B SKA3 RPS6KA4 ADAMTS18 COMT RNASEH1 EIF2AK3 MADD DAPL1 BCDIN3D GXYLT1 COL9A2 IFI16 OR2AE1 CFAP65 DBH ACP2 GTPBP10 TSNARE1 TRIM22 FBN3 ELP6 FDXR CLEC19A PXDC1 TRPS1 CIMAP2 NR3C2 KRT24 AP4E1 MRPL37 NRBP2 TRAPPC12 MICAL2 IL17RD SCAP LEPR DMAC1 GNAT3 CDC42BPA HACD1 OR10A2 KLHL38 KLF2 MAP3K1 FYCO1 ARSD SCUBE1 PDCD11 KRT25 TREM1 KRTAP4-5 PDIA6 MGLL TELO2 SPP1 MLST8 H3-4 EXOC3L4 SMUG1 ZNF408 MYO7A ADAMTS3 FBXO46 GPRC6A ATP7B SEC14L6 OOEP ADGRD2 CPXCR1 POFUT3 TMX4 SAG HACL2 POLR1A ODAPH FBXO39 HTR3C SH3GLB1 FLG PERM1 MGRN1 CFAP54 CSNK1A1L DENND3 NPHS1 TCF4 MYORG PLD3 PNMA8A PPME1 SHOC1 ABCC4 ARVCF IL3 CATSPER1 LRRC17 ENPP5 IGSF23 SERPINB11 CCDC88B DCUN1D4 ABCB5 ACAN CMPK2 EXOC6 LATS2 NPR3 R3HDM1 SYNJ2 KRT27 NFKBIZ PYROXD2 ADRA1A PXT1 FCN1 SUPT20H TMEM156 SPAG1 TRPV1 APH1B ARNT PKD1L3 CLEC10A OR1N2 ZNF215 TMEM18 SNRNP25 RIC8A GIPR IGSF22 SETD9 CYP17A1 WDR64 TUBA4B TGM6 MYO5B PLPP4 PYDC2 METTL13 HOPX POU5F1B ARFGAP3 FBXO5 ZNF737 VPS13C TTI2 NRIP3 NME3 DISP3 NCKAP5 KLRC4 RNF225 DHTKD1 CSPG5 KAZALD1 AVPI1 TCHH GAL GPR35 IRX5 CRIPTO HCFC1 RIF1 APBA1 SLC7A9 AGL VWA2 ACTL8 NEB STT3A FAM177B KDM4C SLC36A3 KLK10 DEFB127 IQCN TSPAN6 OR5AK2 ATP6V1C2 DSCC1 OR2D2 PRAC2 MTTP LAMA1 NCKAP5L TTC22 MEOX2 GGN CHCHD5 BTN1A1 CR1 DHRSX TM9SF3 SPOCD1 SLC1A3 SDC3 GAL3ST1 GABRG2 ZNF544 COL14A1 NRAP AAGAB CKAP4 ADAR FBLL1 BARD1 LAMC3 ALOX12 OR4M1 OR2B11 PXMP4 BEGAIN YAF2 OR1B1 BPI ZNF202 SPINK5 TGM1 OR1L8 EXD3 UMODL1 B3GLCT LAMC1 TRPM5 ATP11A KIF9 CRNN LLGL2 NCEH1 TET1 PRPF19 CDH17 ARL4A BMP8A SETD3 F2 MKI67 IL7R CFHR4 ADGB MS4A4A NBPF3 PTPRB LRRC1 MTRF1L RPS6KL1 ANKS3 CSF2 KIFBP B3GALT5 CLPSL2 CD300C PRDM10 UBP1 FLG2 DEFB128 CHID1 TAF1A DEPTOR IKZF1 WDR4 PGM2L1 BPIFC EPCAM TAF2 HCLS1 EFCAB5 FAM177A1 TNPO1 PRSS55 CDX1 TMEM221 ENPP4 TRIM66 VTN BPIFB6 ZNF525 C4orf50 BRICD5 RB1CC1 MS4A14 INMT SLC46A1 LVRN P2RX7 XRCC1 EPG5 NID2 ZP1 NTNG1 SACK1G SHANK1 TMPRSS11A RNASE8 NHEJ1 LRP4 TTC6 ERCC1 DSTYK SASS6 GOLGB1 OR2D3 EIF5A NAA60 COL4A1 GGT6 PLIN5 FBXO16 TAF5 SALL2 SPOUT1 DCANP1 PIGR KLRC2 MINK1 RPUSD4 FAT3 CDK13 TMC8 OR8U3 ITM2C C1R MAGEC3 ZNF154 NUP62CL CALHM3 TMEM61 MYOM1 CEP126 SIGLEC12 PARP4 AMTN GARIN4 ART1 CCDC179 HEG1 MYOF SUCLG2 HRNR ACTR5 SLC35F3 IL13 SPDL1 SLC9C2 POLQ TMC6 DOK3 CENPM ASTL PRR35 TBC1D30 SETX LGR6 SLCO1B1 GSDME DNAH14 TTN CASKIN2
Column: Table_1.XLSX-Table_S1-Table_S1_Mutant_genes_in_each_group
Caption: in Figure 1A. And the detailed mutated genes and candidate genes were listed in **Supplementary Table 1**  Mutant genes in each group  Click here for additional data file

Genes (462): TRIM22 GNPAT NUCB2 MROH2A HHLA1 P2RX1 LVRN TTC31 ZNF215 OR2D3 SMPDL3B CASKIN2 DPPA4 ALOX12 SSH3 WFDC9 SLC38A4 FBXO39 TBC1D13 ITIH4 KLK10 AQP12B NID1 CCL22 XRCC4 CSTB COCH MPHOSPH6 REXO1 ZNF83 COL9A2 ITGA8 ZNF454 MOGS DNAJC30 ABCA1 GRM6 CMPK2 TENT5B FASTKD3 SMYD3 ADAMTSL4 CEACAM20 PRSS56 CCDC42 IREB2 TLR10 TMEM156 AARD CEP104 PRM3 FBLL1 BRD3 SLC19A1 ADAT1 GCKR P2RY13 R3HDM1 CDH17 DYNAP NKAIN4 NLRP4 MRPL53 PRCD PAX9 SAMD12 SCML4 ACSM2A HEATR1 MTA1 ZNF610 SHROOM3 AGL MAB21L2 WDR77 SLC7A9 TTBK1 MDH2 CBR3 NEB GABRA4 CD48 TBC1D17 PLPP4 CSF2 ZNF687 C10orf90 LLGL1 RAP1GAP2 SPHKAP TSPAN10 TMEM132C TAS2R38 ASIC4 PNPLA3 RPS26 MLIP LATS2 OOEP XPA ZKSCAN4 TSNARE1 WDR24 FREM2 PAPLN GPR108 PLIN4 ZNF792 MTTP RP1 VWA2 MTRR PRRC2B ZWINT SRRD CHID1 OR2AE1 CALCOCO1 GGTLC1 PDHX ZNF429 SACK1G STYX LLGL2 ANXA6 RWDD3 PARP4 TRPS1 ADGRF5 NPSR1 CD44 UGDH SYTL1 FBXO2 TYSND1 CDC42BPA IGSF23 KLB ENTPD6 ZPBP2 PTPRH TAF2 PCDH1 EIF5A EXO1 TTC7A CRIPTO TMC6 IGSF11 FABP2 PUS3 WDR38 LBX2 SPINT4 DISP3 CDX2 APBA1 PLEK MYO3B IL17RD FOS OR4C12 IQCN NLRP8 HPD CD226 CAPN8 TMEM231 ADAMTS3 FBXO40 COMT GAL3ST4 ISG20 DMXL2 POP5 CEP126 MED20 TRPV1 ANKS1A DSCC1 DMAC1 PIEZO1 SLC44A2 ZNRF4 RIBC2 BPIFC SPOUT1 PSMD9 RNF225 CFAP92 ECM2 SULT1C3 CDH23 TGM1 TIMELESS LMTK1 GZMB IBSP CFAP251 POFUT3 HOXC13 MINK1 APIP NUBP2 GPX3 IFNAR2 TACR2 THOC1 BANF2 PRAC2 SNX19 SASS6 RAB40C ZNF30 BCDIN3D GRP LAMA1 CCL24 USP15 KLF2 PDIA6 TMEM266 MYO15A TRIM66 GSDMB TMEM61 CATSPERD GXYLT1 ICE1 LACTBL1 RIF1 PM20D1 ATP5PB ZCCHC2 ACOX1 LRRTM1 IL3 MYO5B NUP210 MAGEF1 ACAN CLDN24 RET OVGP1 NRCAM ATF7IP2 MYBPH ENDOG MYO7A SETX TAS2R16 IRF3 TMC8 CRISP2 ATP8B3 HES3 NTNG1 ZNF112 SPDYE1 TREM1 PYGL MIIP TTI2 ZNF737 EIF2AK3 CHRND CLCNKA FDXR EFCAB6 CENPP ADAMTS12 GPR160 ARL5A RASGRP4 FGFBP2 TMEM176B QSOX1 ZNF738 B3GLCT KCNJ11 PLD3 HNRNPH1 FBN3 ERBB2 LRRC17 SLC1A3 APOA4 RNF183 DENND6B XRCC1 LINGO4 FOXA1 PRKCQ IL13 OR1N2 TGM6 ASAP1 INMT ZNF236 DNAH14 LTF CSMD3 TONSL FAM177A1 DEPTOR PARD3B ABHD12B HELZ TMBIM1 ARHGEF7 VMO1 TBATA ATP6V1C2 PDE6G TCF4 TARBP1 CAVIN3 SLC9C2 CNDP2 ZSCAN26 MYOM1 AKAP1 LRSAM1 RPUSD4 ZNF708 MMS19 CLEC19A HNF1A PITRM1 NME3 WDR1 FBXW12 EXOC6 DGKG DUSP6 FOXJ3 TMTC4 KIFBP PRDM10 ALS2CL NPAP1 NOS1 KCTD18 IGFALS TOR2A ARHGAP18 TRMT44 KCNN1 DOK3 SPATA31E1 GRSF1 TRAPPC8 ARL4A ZNF235 TPSB2 ADAMTSL3 MAST3 RASEF EXPH5 TOP1MT ALG9 BPTF ARHGEF18 SHANK1 PHETA1 NCKAP5L DMAC2 TTC22 NPHS1 COL4A1 RBMXL3 NUDT18 CIMAP2 EFCC1 CPN2 DCLK2 ZCCHC4 COL12A1 PKD1L3 WDR64 EPS15L1 FYCO1 EEF2KMT PTPN12 TRIL HCLS1 TEKT1 NKAPL C10orf105 TUBA4B E2F2 PGM2L1 NPR3 PFAS MROH7 ANKRD24 NRBP2 WNK1 SMCR8 ADGRD2 B3GNT3 GPRC6A ADAMTS2 FRMD1 BPI BOD1L2 FLNB SEMA4B DENND3 MKI67 ZNF565 SSTR4 MXRA7 CCDC69 MYOF PGBD1 GAB1 HMCN2 PNMA8A ZDHHC23 SFTPD GOLGB1 B9D1 MUC15 CDX1 SAMSN1 LRRC1 ZNF233 ZSCAN31 UMODL1 SYNE2 THEMIS2 CLMP IL17REL STARD3 PIGQ COL6A5 ESYT2 GPR137C KRT76 ZNF682 PCCA OR2B11 HRG OR13F1 DRC7 NCOR2 CIBAR2 TSPAN16 VWDE TH MXRA8 ALOX15B COL24A1 COG5 EPN2 ART1 SNRNP25 ART3 MYO15B TTC6 PTPRZ1
Column: Table_1.XLSX-Table_S1-Unnamed_1
Caption: in Figure 1A. And the detailed mutated genes and candidate genes were listed in **Supplementary Table 1**  Mutant genes in each group  Click here for additional data file

Genes (604): PXMP4 ARHGEF40 SPATA13 REXO1 KCNH1 HELZ2 KNDC1 DYNLT1 XRCC4 CD300LF FLG MT4 CHCHD6 ADGRE3 PNMA8A ALOX12 TTF2 LTF MREG TNNT1 DEPTOR CD163 BMP2 ZNF80 RET BBS1 LATS2 OAS1 AKR1C3 TNFRSF11B CLPSL2 CNTN2 FOXQ1 ATP10D PTPRH PITRM1 AGL CPXCR1 TSPAN6 LARP1B FAM209B OR52N1 C18orf54 PRKCQ CRNN NKAPL ADRB2 ETV2 MAGEC3 USP34 WDR64 TMEM255B GGTLC1 ZDHHC8 SETD9 EFCAB5 SPEF2 S1PR2 TBC1D13 IGSF22 KDM4C CNOT12 PREPL HES3 ATPAF1 KCNN2 CCDC88B TPM4 OC90 SULT6B1 ZC3H12D PPARD PRSS56 PDCD2 KRTAP4-5 RIPOR2 DRD3 RIN3 MEOX2 TMEM176B ARL4A FBXO16 PROSER3 RALYL RFC5 LINGO4 PSMB1 CDH15 SLC7A4 PPP1R3G LVRN FANCA NOS1 ASAP1 COMT KRI1 XRCC1 LIPJ NLRC5 IKZF1 LAMC3 SFTPD TEX38 GABRA4 ART1 FUT5 BARD1 SRL SEPTIN9 GXYLT2 GREB1 AMDHD1 TSNARE1 PKD1L2 SH3GLB1 LASP1 MIIP CLEC1B HES4 NEB MRPL37 RAD23B MYO15B ARHGAP18 SI DDX60L SNX8 SEC23A MLST8 FOS ADAMTS8 RGSL1 UMODL1 SPATA19 NRBP2 SLC9C2 NETO1 ATP7B HJURP HKDC1 VWA3A LYZL4 DOCK10 FOXJ3 MYOF PARP4 SLC35F3 DMXL2 ANKS6 HTR3A NRIP3 ZNF853 NUGGC KRTAP10-1 EXD3 TMBIM1 LSP1 ATP8A2 PDIA6 GSDMB FGA ACSM2A IL17RD MTA1 COQ7 ZPBP2 NRAP NUP62CL DIPK2B GPRC6A THOC1 IGSF10 PGM2L1 TET1 MS4A4A PSD4 MRPL53 CALCOCO1 DNAJC30 SAC3D1 COL6A5 B3GNT3 COL6A3 TIGD6 IL7R TMEM181 DISP3 RPAIN UCN3 MOGS MXRA7 MMP8 MYH9 RBMXL3 PMP22 CCDC42 NRDE2 GPD2 SPARCL1 LDLRAP1 CATSPER1 EFCAB8 MIA3 ADAMTSL4 NIN CCDC157 TMEM201 FIGLA HNRNPA3 TMEM156 ARVCF CDK13 OBSL1 EFCAB6 SIGLEC1 GCAT KCTD18 GABRE CDH17 USP35 ADAMTS12 RAP1GAP ISX RORB MASP2 TRPM5 COL11A1 XPA RPF1 LEMD2 CMPK2 AQP12B OAS3 KCNN1 GAL3ST4 TONSL ABCC4 LETMD1 POU5F1B TRAM1 WDR87 OR13J1 SPATA31F1 RAB38 ASMTL OVCH1 PARVB RIBC2 CSMD3 FNBP1 CMIP HSPA4L ABCB5 ADGRE2 CD226 SBK2 TARBP1 EVC SLC22A16 CHRNA3 ZNF544 FANCE TGM6 SPSB4 FLG2 GRP SYT16 HCRTR1 CORIN NHEJ1 AKAP1 APBA1 LEPR MYO7A RIC8A NUCB2 KLHL5 PLEKHH1 RLIG1 COPS7A STRN NTNG1 OR2T11 TRIM22 SLC46A1 KXD1 RBM3 ZNF682 DUSP6 TAOK3 DYNAP FNIP1 EPS15L1 DNAH5 RAP1GAP2 MUC16 THG1L COL9A2 CHI3L2 RHBDF2 TRAPPC12 KCNK17 TAF2 FBXO40 FXYD5 XXYLT1 POLQ ESYT2 MARS2 PRDM9 GBGT1 DNAH14 TMEM164 ODAPH ZFP28 OR5A1 SLC4A8 COL24A1 TRIM66 WASHC2A MTCL1 RIF1 MUC19 OR2AE1 KAZALD1 PYDC2 KRT83 LCN15 MUC12 MYBPH NSUN4 IL3 SDR42E2 EDAR NR3C2 ZNF154 HMGXB3 SLC7A9 MC1R LRP3 ERAP2 DRC7 OR52E4 TRIL EXOC3L4 PLIN4 ASIC4 EMP2 ARHGAP45 MPEG1 COG5 PTPRB ALOX15B TTC6 NCEH1 GON4L MAP3K1 UGDH WFDC9 SLC36A3 CEP126 FCN1 TREM1 TTC22 OR10A2 GPAM FBN3 APLN GOT2 IQCN LHCGR DEFB127 AARD KLRF2 PLXND1 VSIG10 LAMB3 RNASEH1 ALS2CL SHANK1 CLEC19A MLIP CSNK1A1L IL10RB SH3YL1 MYMX MROH2A ERCC1 SH3RF2 AAGAB CPLX4 RAB11FIP4 OR14I1 MIXL1 PIGR SMCR8 UBA52 HSPB7 OR2B11 SIGLEC12 DPPA4 ITIH4 ZNF235 TPTE MAST3 VEZT ENDOG GNPAT TAF5 GUCY2D LACTBL1 MROH2B DSTYK TTBK1 RNASE8 BPTF ACBD3 SUPT20H ZNF215 SERPINB11 ARL5A ABCA6 CAVIN3 WNT7B TRPS1 FBLN1 SLC5A6 PCDH1 GIPR CCDC90B GPR153 RAB40C FLNB FER1L6 SYNJ2 FBXO2 UBP1 C10orf90 RPS6KA4 SETX YPEL1 MACC1 ACTN3 ZNF429 GSDME NUDCD1 CDX1 KLKB1 STXBP3 SNAI1 P2RX7 MAGEF1 MRPL52 QSOX1 IGFALS HNF1A ITGA9 STARD3 CATSPERD TACR2 KALRN NKAIN4 ARHGAP28 TEKT1 PDCD11 PRICKLE1 NPAP1 MCOLN2 KIF26B LRRC1 PPL GOLGB1 TMEM132C ASB16 ADGRV1 ATF7IP2 HRNR SLC49A4 NIPAL4 GANC BRD3 NUP35 SLC22A14 OR1N2 VTN OR6J1 ASTL AGBL2 PCSK5 GXYLT1 ADGRA1 ZDHHC23 ZNF687 SLC35B3 FREM1 TMC6 TTN TDRD7 CFAP65 BTLA TNPO1 ADAMTS2 OR2D3 KCNK16 PNPLA3 CKAP2L CCDC69 MUTYH CR1 SMYD4 HRG IREB2 ADGRF5 PM20D1 SSTR4 STT3A RFX1 ZNF208 SDC3 HMCN2 OR6C65 OR6C68 SAMM50 MGRN1 MMS19 ANKRD24 ATP6V1C2 KAZN RPS6KL1 MYORG ATRAID SLC22A23 DBH ZNF234 ACAN PAX9 FABP2 CYP27C1 F13A1 PAPPA ATP8B3 LBX2 TMEM61 C10orf105 TTC31 GCKR PLK4 TTC7A GAL3ST1 MKI67 PSAPL1 SLC38A4 FBXO46 DSCC1 EIF2AK3 HOPX LRRC17 TOR1AIP1 RAP1GDS1 ANKRD18A CIBAR2 TRPV1 SHOC1 NUBP2 CLCNKA PBX1 CHRNA9 PIK3C2A KRT76 PRAC2 DNAH11 ZNF135 CIMAP2 PHLDB1 TXNRD2 TTC39B B3GALT5 HACL2 TMEM266 USP42 HCLS1 CNTROB FAM135A FAM135B SPOUT1 ANXA6 PDE1B TMPRSS5 ENDOV TECRL REX1BD CDC42BPA CSTB WDR7 NCAPD2 MRO AIF1L CLEC4F JAML GPX3 TRIOBP ARHGEF16 SYT11 LRRTM1
Column: Table_1.XLSX-Table_S1-Unnamed_2
Caption: in Figure 1A. And the detailed mutated genes and candidate genes were listed in **Supplementary Table 1**  Mutant genes in each group  Click here for additional data file

Genes (137): FAT3 FBXO5 CKAP4 IFI16 MADD BRICD5 TMEM18 GABRG2 LRP4 ACP2 ENPP4 KRT27 CALHM3 ZNF804B BMP8A CCDC179 BPIFB6 SAG SALL2 PXT1 NID2 MICAL2 TMPRSS11A PLIN5 GNAT3 SPDL1 TMX4 ZNF525 CSPG5 AVPI1 SUCLG2 COL14A1 ITM2C NBPF3 TCHH ADGB ADRA1A BTN1A1 TMEM221 MTRF1L PRR35 ANKS3 WDR4 DCANP1 PRPF19 CFHR4 LAMC1 H3-4 CFAP54 SETD3 EPG5 OR1L8 ARNT F2 GTPBP10 SCAP DCUN1D4 GARIN4 YAF2 GPR35 DAPL1 C1R HTR3C SCUBE1 SEC14L6 PXDC1 ENPP5 MS4A14 RB1CC1 KLRC2 SMUG1 ZNF202 PRSS55 C4orf50 DHRSX OR4Q3 HEG1 DHTKD1 PPME1 SPP1 AP4E1 NAA60 SPOCD1 EPCAM NFKBIZ OR5AK2 KRT24 SPINK5 GGT6 ADAMTS18 POLR1A ARFGAP3 NCKAP5 PYROXD2 SKA3 VPS13C TAF1A LGR6 DEFB128 SLCO1B1 ADAR OR1B1 OR2D2 CENPM BEGAIN MGLL METTL13 TM9SF3 ARSD TELO2 KLRC4 KLHL38 GGN CLEC10A GAL ZNF408 IRX5 PERM1 HCFC1 ACTL8 AMTN ELP6 ZP1 APH1B KIF9 TBC1D30 SPAG1 CD300C FAM177B ATP11A OR8U3 CHCHD5 ACTR5 KRT25 CYP17A1 HACD1 OR4M1
Column: Table_1.XLSX-Table_S1-Unnamed_3
Caption: in Figure 1A. And the detailed mutated genes and candidate genes were listed in **Supplementary Table 1**  Mutant genes in each group  Click here for additional data file

Paper: PMC8864479
